Source: Rummagene, which extracts columns of genes from supplementary tables. Genes are given as human symbols even where the study used another organism, and not in the table's order.

Genes (23): CYP11A1 CYP17A1 CYP19A1 CYP1B1 CYP20A1 CYP21A2 CYP24A1 CYP26B1 CYP27A1 CYP2J2 CYP2R1 CYP2U1 CYP2W1 CYP39A1 CYP46A1 CYP4F3 CYP4V2 CYP51A1 CYP7A1 CYP7B1 CYP8B1 PTGIS TBXAS1
Column: 1471-2164-11-643.nxml--Human
Caption: and mammalian CYP7Bs technically precludes membership in the same subfamily, yet shared synteny (Table **3**)  Synteny comparison between zebrafish and human CYPsCYP1A1/1A2CYP1B1-CYP1D1PCYP2W1CYP2J2CYP2R1CYP2U1CYP2A/B/F/SCYP3A-se1,-se2aCYP3A3,4,7CYP4FCYP4V2CYP5A1CYP7A1CYP7B1CYP8A1CYP8B1CYP11A1CYP17A1CYP19A1CYP20A1CYP21A2CYP24A1CYP26A1/C1CYP26B1CYP27A1CYP39A1CYP46A1CYP51A1

Paper: PMC3012610
